Gene lists read by software from the paper's tables and supplementary files (Rummagene). Names were converted to human gene symbols, whatever the organism studied; row order is not kept.

Genes (5): DEFA1B, MDH1, DEFA3, ITGAM, DEFA1
Column: pone.0118528.s009.xlsx-shared_HD30-HD31_B_cell_AE_d0-1-Unnamed_2
Caption: time points (S8 Table. Shared DE proteins; S8 Dataset. Shared up-regulated DE proteins; and **S9 Dataset**)  Shared down-regulated DE proteins.(XLSX)  Click here for additional data file

Genes (9): DEFA1, ITGB2, DEFA1B, HSPD1, MPO, GP1BB, DEFA3, G6PD, EPX
Column: pone.0118528.s009.xlsx-shared_HD30-HD31_B_cell_AE_d0-1-Unnamed_5
Caption: time points (S8 Table. Shared DE proteins; S8 Dataset. Shared up-regulated DE proteins; and **S9 Dataset**)  Shared down-regulated DE proteins.(XLSX)  Click here for additional data file

Genes (13): SET, EPX, PLS1, DEFA1, TUBA1B, DEFA3, KCTD12, TLN2, TUBA1C, TUBA1A, MYL6, ITGB3, DEFA1B
Column: pone.0118528.s009.xlsx-shared_HD30-HD31_B_cell_AE_d0-1-Unnamed_8
Caption: time points (S8 Table. Shared DE proteins; S8 Dataset. Shared up-regulated DE proteins; and **S9 Dataset**)  Shared down-regulated DE proteins.(XLSX)  Click here for additional data file

Genes (29): PCBP3, H4C8, ACTG1, H4C3, H4C11, H4C6, H4C9, H4C12, H4C14, ACTG2, H4C4, ACTA2, ACTB, RPL18, H4C2, H4C15, H4C5, H4C13, H4C1, LMNB2, NUCLEOLIN, H4C16, PCBP1, HSPA9, TPM3, PCBP2, HSP90AA1, ALB, ATP5F1A
Column: pone.0118528.s009.xlsx-shared_HD30-HD31_B_cell_AE_d0-1-Unnamed_11
Caption: time points (S8 Table. Shared DE proteins; S8 Dataset. Shared up-regulated DE proteins; and **S9 Dataset**)  Shared down-regulated DE proteins.(XLSX)  Click here for additional data file

Genes (15): LGALS3, RAC1, PSME1, FLNA, RAC2, PPIA, RAC3, ANXA4, ANXA2, SAMHD1, SRSF1, VCL, RASAL3, S100A8, ATP5F1B
Column: pone.0118528.s009.xlsx-shared_HD30-HD31_B_cell_AE_d0-1-Unnamed_23
Caption: time points (S8 Table. Shared DE proteins; S8 Dataset. Shared up-regulated DE proteins; and **S9 Dataset**)  Shared down-regulated DE proteins.(XLSX)  Click here for additional data file

Genes (9): VCP, MYL12B, PARK7, LCP1, MYL12A, SRSF1, MYL6, SH3BGRL3, CAT
Column: pone.0118528.s009.xlsx-shared_HD30-HD31_B_cell_AE_d0-1-Unnamed_26
Caption: time points (S8 Table. Shared DE proteins; S8 Dataset. Shared up-regulated DE proteins; and **S9 Dataset**)  Shared down-regulated DE proteins.(XLSX)  Click here for additional data file

Genes (12): PRDX6, DLST, AKR7L, TUBB3, MATR3, SERPINB9, SERPINB8, PYGB, HNRNPC, AKR7A3, CKAP4, AKR7A2
Column: pone.0118528.s009.xlsx-shared_HD30-HD31_B_cell_AE_d0-1-Unnamed_29
Caption: time points (S8 Table. Shared DE proteins; S8 Dataset. Shared up-regulated DE proteins; and **S9 Dataset**)  Shared down-regulated DE proteins.(XLSX)  Click here for additional data file

Genes (28): TUBA1C, PRDX3, ANXA4, TUBB3, SERPINB9, COX6B1, SPTAN1, RAB1B, BLVRA, G6PD, AKR1A1, TUBB4A, HBB, PLS1, AK2, TUBA1B, TUBA1A, RPS28, HLA-B, HLA-A, PTPRC, TUBB8, RAP1B, RAB1A, SERPINB8, HSPA1A, ACTN1, NDUFS3
Column: pone.0118528.s009.xlsx-shared_HD30-HD31_B_cell_AE_d0-1-Unnamed_32
Caption: time points (S8 Table. Shared DE proteins; S8 Dataset. Shared up-regulated DE proteins; and **S9 Dataset**)  Shared down-regulated DE proteins.(XLSX)  Click here for additional data file

Genes (13): ACTR3, TUBB4A, HSD17B10, HLA-A, ACTN1, TUBB8, G6PD, HSPA9, SPTAN1, MMP9, ANXA4, HLA-B, DOCK2
Column: pone.0118528.s009.xlsx-shared_HD30-HD31_B_cell_AE_d0-1-Unnamed_35
Caption: time points (S8 Table. Shared DE proteins; S8 Dataset. Shared up-regulated DE proteins; and **S9 Dataset**)  Shared down-regulated DE proteins.(XLSX)  Click here for additional data file

Genes (5): GFAP, INA, DES, NEFH, NEFM
Column: pone.0118528.s009.xlsx-shared_HD30-HD31_B_cell_AE_d0-1-Unnamed_44
Caption: time points (S8 Table. Shared DE proteins; S8 Dataset. Shared up-regulated DE proteins; and **S9 Dataset**)  Shared down-regulated DE proteins.(XLSX)  Click here for additional data file

Genes (6): PDLIM1, HBA2, H1-5, H1-6, H1-1, UBA52
Column: pone.0118528.s008.xlsx-shared_HD30-HD31_B_cell_AE_d0-1-Unnamed_2
Caption: both subjects for most cell types and time points (S8 Table. Shared DE proteins; **S8 Dataset**)  Shared up-regulated DE proteins.(XLSX)  Click here for additional data file

Genes (49): ATP5F1A, RPS12, H2AC4, H2AC13, H2AZ2, H3C7, H2AC12, H3C4, H2AC20, H3C6, H2AC15, H3-3B, H3C1, RDX, H3C15, H1-2, H2AX, H2AC7, H1-6, H2AC16, H3-5, H3C14, H2AC11, H3-3A, H1-1, H3C12, H2AC17, H3C8, H2AC18, H2AC1, H1-3, H2AC14, H2AC25, H2AC6, H2AZ1, H3C11, H3C13, YWHAE, H3C2, H3C10, H3-4, H2AC8, H3C3, H1-4, SRSF1, H2AC19, CFL1, ACTR2, H2AJ
Column: pone.0118528.s008.xlsx-shared_HD30-HD31_B_cell_AE_d0-1-Unnamed_5
Caption: both subjects for most cell types and time points (S8 Table. Shared DE proteins; **S8 Dataset**)  Shared up-regulated DE proteins.(XLSX)  Click here for additional data file

Genes (28): H2AC7, H2AC14, H2AC4, H1-4, H2AC16, H2AJ, RPS28, H2AC11, H1-2, H2AC19, H2AC17, H2AC25, H2AZ1, ARHGDIA, H2AC15, HSPE1, H1-5, H2AC6, H2AC1, H2AZ2, H2AX, H2AC20, H2AC13, UBA52, H2AC12, H2AC8, H2AC18, H1-3
Column: pone.0118528.s008.xlsx-shared_HD30-HD31_B_cell_AE_d0-1-Unnamed_8
Caption: both subjects for most cell types and time points (S8 Table. Shared DE proteins; **S8 Dataset**)  Shared up-regulated DE proteins.(XLSX)  Click here for additional data file

Genes (5): H1-2, RAB7A, H1-4, H1-3, CAT
Column: pone.0118528.s008.xlsx-shared_HD30-HD31_B_cell_AE_d0-1-Unnamed_20
Caption: both subjects for most cell types and time points (S8 Table. Shared DE proteins; **S8 Dataset**)  Shared up-regulated DE proteins.(XLSX)  Click here for additional data file

Genes (6): RPS6, P4HB, RPS3, H2AZ2, H2AZ1, CTSG
Column: pone.0118528.s008.xlsx-shared_HD30-HD31_B_cell_AE_d0-1-Unnamed_32
Caption: both subjects for most cell types and time points (S8 Table. Shared DE proteins; **S8 Dataset**)  Shared up-regulated DE proteins.(XLSX)  Click here for additional data file

Genes (6): P4HB, CAPG, RPS12, NONO, RPS6, H2AZ2
Column: pone.0118528.s008.xlsx-shared_HD30-HD31_B_cell_AE_d0-1-Unnamed_35
Caption: both subjects for most cell types and time points (S8 Table. Shared DE proteins; **S8 Dataset**)  Shared up-regulated DE proteins.(XLSX)  Click here for additional data file

Genes (7): ARRDC3, CD1A, HAVCR2, PEAK3, PRRT2, DACT1, PEX11G
Column: pone.0118528.s007.xlsx-shared_HD30-HD31_B_cell_AE_d0-1-Unnamed_26
Caption: (S3 Table. Shared DE RNA transcripts; S6 Dataset. Shared up-regulated DE RNA transcripts; and **S7 Dataset**)  Shared down-regulated DE RNA transcripts.(XLSX)  Click here for additional data file

Genes (48): FBXW9, COL18A1, TTC24, MAPK8IP1, RTN4R, KIF19, ADAT3, CENPM, FXYD7, PDXP, AVPI1, TTLL10, IQSEC2, TMEM238, LILRA4, NCF4, PCSK4, GOLGA8R, ZNF467, TRIM46, PLA2G7, PRSS36, ST14, DNPH1, AXIN2, DIPK1B, EVA1B, SLX1A, TNNI2, LYL1, ALKBH7, UPK2, TIGD5, SUSD3, JSRP1, AJM1, FRS3, TMEM150B, NICOL1, ENHO, LILRA5, HLA-DQA1, LTK, ASB13, SLC15A3, SOX12, IGFBP7, MYCL
Column: pone.0118528.s007.xlsx-shared_HD30-HD31_B_cell_AE_d0-1-Unnamed_28
Caption: (S3 Table. Shared DE RNA transcripts; S6 Dataset. Shared up-regulated DE RNA transcripts; and **S7 Dataset**)  Shared down-regulated DE RNA transcripts.(XLSX)  Click here for additional data file

Genes (47): TMEM238, LILRA4, ENHO, MAPK8IP1, TRIM46, SUSD3, TTLL10, ST14, TNNI2, MYCL, HLA-DQA1, IQSEC2, CENPM, LILRA5, COL18A1, NCF4, AXIN2, FXYD7, PDXP, TTC24, LTK, AJM1, SLC15A3, ASB13, AVPI1, FRS3, IGFBP7, PLA2G7, UPK2, ZNF467, NICOL1, EVA1B, FBXW9, JSRP1, LYL1, PRSS36, DNPH1, PCSK4, ALKBH7, SOX12, RTN4R, TIGD5, ADAT3, SLX1A, KIF19, TMEM150B, DIPK1B
Column: pone.0118528.s007.xlsx-shared_HD30-HD31_B_cell_AE_d0-1-Unnamed_29
Caption: (S3 Table. Shared DE RNA transcripts; S6 Dataset. Shared up-regulated DE RNA transcripts; and **S7 Dataset**)  Shared down-regulated DE RNA transcripts.(XLSX)  Click here for additional data file

Genes (234): HLA-DRA, DUSP1, BTK, LRRK1, F13A1, IL13RA1, CSF3R, TIMP2, AVPI1, CD5, TMED7-TICAM2, LRRK2, TRIB1, HRH2, RBP7, LRP1, VIPR1, CEBPB, PLAUR, SLC15A3, TNFAIP2, NT5C1B-RDH14, KCNQ1, IDI2, NIBAN2, SNORC, CD300E, GASK1B, SECTM1, DNPH1, ALDH2, SLC2A6, VCAN, CD300LF, IGSF6, HLA-DRB1, HLA-DQB1, PDK4, S100A12, NR4A1, CD86, TLR4, IFNGR2, ASB13, CD33, LY86, S100A8, SORT1, ANKRD30BL, P2RY13, JUNB, MS4A6A, ARHGEF11, SETD7, ATP4A, CD101, HCK, SIRPA, KCNC3, CSF2RB, ATF7-NPFF, LRRC25, CES1, SIRPB2, IRS2, OAF, LILRA5, FRS3, LYL1, HFM1, ARMH1, ALOX5, ADAMTSL4, CD4, CHST15, TNFSF12-TNFSF13, LILRA2, NLRP3, SPINT1, TMEM150B, LYZ, NLRP12, IFI30, LRRC24, CD163, JUP, OSM, CSF2RA, VAV2, CTRL, DMXL2, BST1, TYMP, LHFPL5, GRK3, ZNF703, TLR5, MYOF, SEMA4A, RETN, PLA2G4B, KLF4, PADI2, STAB1, PER1, PID1, CTSH, GPSM1, CLEC10A, NCF4, FCER1A, CYP2S1, FAM20C, YBX3, CD36, GNA15, HLA-DOA, SYNJ2BP-COX16, FPR1, CLEC7A, TUBB2A, PLA2G7, RABGEF1, HK3, CEACAM4, NCF1, TAMALIN, NFAM1, CD1D, HLA-DRB5, MISFA, CD14, CST3, NR4A2, RTN1, VENTX, MYCL, KCNMB1, CYBB, ANKRD9, FGD2, SOCS1, MEFV, CFD, P2RX1, CXCL16, SLCO5A1, DLG2, NFE2, PDE3A, TGFBI, SCARF1, RASGRP4, SAMD11, SPINT2, IL6R, SLC43A2, SIGLEC14, PLBD1, CSTA, KCTD12, TMEM88, EGR1, LMO2, PEDS1-UBE2V1, SPI1, PFKFB4, LILRB3, CHADL, PYGL, TLR2, TNFSF13B, HLA-DQA1, SULF2, MARVELD1, PTAFR, MTMR11, KCNE3, DOK3, LILRB2, ZNF385A, ANPEP, OSCAR, SIRPB1, RNASE2, CDKN1A, MPEG1, SLC7A7, JAML, ZFP36, LILRA6, NID1, CFP, FCN1, ADGRE2, CIITA, LILRB4, NCF2, CIMAP1B, TFEC, MS4A7, APOBEC3A, UNC45B, PRAM1, PLXNB2, TLR8, ASGR2, SLC37A2, CSF1R, SGK1, RAB32, LTBR, NPB, FOSB, S100A9, C5AR1, JUN, CLEC4A, LILRA1, C19orf38, CBFA2T3, ARHGEF40, RAB34, GABBR1, GCA, MAFB, SLC11A1, MNDA, CPVL, SERPINA1, CREB5, TBC1D9, LNX1, AIF1
Column: pone.0118528.s007.xlsx-shared_HD30-HD31_B_cell_AE_d0-1-Unnamed_31
Caption: (S3 Table. Shared DE RNA transcripts; S6 Dataset. Shared up-regulated DE RNA transcripts; and **S7 Dataset**)  Shared down-regulated DE RNA transcripts.(XLSX)  Click here for additional data file

Genes (235): LILRB4, PTAFR, KCNQ1, LTBR, RASGRP4, CREB5, TMEM88, TRIB1, PLXNB2, FGD2, SNORC, SECTM1, IL6R, TFEC, DLG2, PER1, DMXL2, SIGLEC14, SLC2A6, ANPEP, LRRC24, DNPH1, IFI30, RETN, TNFSF12-TNFSF13, SPINT2, SLC15A3, CIMAP1B, CTSH, CIITA, MARVELD1, NIBAN2, JUN, TYMP, ARHGEF11, CD300LF, IL13RA1, CD101, HLA-DRB5, RABGEF1, OSCAR, SAMD11, NFE2, APOBEC3A, SLC37A2, NFAM1, ADGRE2, LILRA6, CXCL16, SEMA4A, NCF4, SLC7A7, SOCS1, LILRA2, PEDS1-UBE2V1, S100A8, MEFV, CEBPB, CSF3R, NLRP12, SORT1, ZNF385A, MS4A7, TLR4, SULF2, FAM20C, KCNE3, SLC11A1, HLA-DOA, FRS3, HFM1, ALDH2, PADI2, GASK1B, KCTD12, TMEM150B, CFD, ZNF703, CSTA, MPEG1, PDE3A, NR4A1, PRAM1, PYGL, LHFPL5, PLA2G4B, LNX1, PLAUR, CES1, CD33, STAB1, TIMP2, CPVL, HLA-DQB1, MYCL, CYBB, CLEC7A, HLA-DRA, S100A12, EGR1, VIPR1, LILRB2, MTMR11, BTK, MYOF, FPR1, LRRK2, FCN1, SLC43A2, IGSF6, P2RY13, CST3, CD163, C5AR1, MARCKS, CD4, CHST15, CFAP206, ATP4A, TMED7-TICAM2, LILRB3, CD5, LILRA1, SLCO5A1, CSF2RB, HLA-DRB1, LRRC25, TUBB2A, C19orf38, TAMALIN, JUP, PID1, RTN1, CHADL, NPB, ASB13, TNFSF13B, KLF4, CD14, TLR5, RNASE2, VCAN, CD86, NCF1, SPINT1, HCK, IFNGR2, AIF1, RAB34, AVPI1, NT5C1B-RDH14, TLR2, DOK3, RAB32, LMO2, LRP1, NR4A2, LILRA5, TBC1D9, LILRA3, LRRK1, VENTX, GCA, ASGR2, SETD7, SCARF1, SIRPA, PLA2G7, ADAMTSL4, CDKN1A, CSF2RA, PFKFB4, HLA-DQA1, SERPINA1, NLRP3, SIRPB2, CFP, VAV2, GRK3, FOSB, OSM, ALOX5, NCF2, ARHGEF40, S100A9, MNDA, LYL1, MISFA, CD1D, NID1, JAML, UNC45B, CEACAM4, IDI2, KCNMB1, DUSP1, CLEC10A, GABBR1, SIRPB1, ANKRD9, KCNC3, PLBD1, ANKRD30BL, FCER1A, CTRL, MAFB, LY86, LYZ, TLR8, SGK1, TGFBI, JUNB, PDK4, CYP2S1, CD36, BST1, HK3, ZFP36, CD300E, GPSM1, ARMH1, IRS2, SPI1, YBX3, CBFA2T3, TNFAIP2, CSF1R, CLEC4A, RBP7, MS4A6A, OAF, GNA15, HRH2, P2RX1, F13A1
Column: pone.0118528.s007.xlsx-shared_HD30-HD31_B_cell_AE_d0-1-Unnamed_32
Caption: (S3 Table. Shared DE RNA transcripts; S6 Dataset. Shared up-regulated DE RNA transcripts; and **S7 Dataset**)  Shared down-regulated DE RNA transcripts.(XLSX)  Click here for additional data file

Genes (58): TMEM39B, PLCB3, MRPL21, TM7SF3, DPP7, TFDP1, HOMER3, SYCP2, CTSD, GALNT14, PLD3, ACAD9, SNRNP25, RSU1, PADI4, LRP3, PPDPF, COA6, CRISP3, OPLAH, EDARADD, SIGMAR1, GRAMD4, RUBCNL, FLT1, NRIP1, GPAT4, SYTL3, NT5DC1, CMTM8, PNPLA1, ABCC5, TCN1, PF4V1, ADAM19, SEPTIN5, SAP30, CD1D, TESC, TSR2, CIAO3, BBLN, DGKG, LRRC75A, PTPN22, ADK, TTC38, EBP, REX1BD, ACBD6, AUH, HSPE1, NAA40, CEBPZOS, SH3RF3, NECTIN1, BEND7, CD68
Column: pone.0118528.s007.xlsx-shared_HD30-HD31_B_cell_AE_d0-1-Unnamed_55
Caption: (S3 Table. Shared DE RNA transcripts; S6 Dataset. Shared up-regulated DE RNA transcripts; and **S7 Dataset**)  Shared down-regulated DE RNA transcripts.(XLSX)  Click here for additional data file

Genes (58): NAA40, TBC1D3B, HSPE1, PTPN22, TFDP1, FLT1, TTC38, SEPTIN5, PPDPF, CD1D, SYTL3, REX1BD, BEND7, SAP30, PLCB3, ADAM19, RUBCNL, ABCC5, NRIP1, GPAT4, GALNT14, BBLN, PADI4, LRP3, ACAD9, ADK, SNRNP25, TSR2, PNPLA1, DPP7, SIGMAR1, NDUFA7, MRPL21, SH3RF3, CTSD, CRISP3, AUH, EBP, DGKG, OPLAH, TESC, NT5DC1, TCN1, EDARADD, TMEM39B, LRRC75A, HOMER3, RSU1, SYCP2, CD68, NECTIN1, PF4V1, PLD3, CIAO3, CMTM8, GRAMD4, TM7SF3, COA6
Column: pone.0118528.s007.xlsx-shared_HD30-HD31_B_cell_AE_d0-1-Unnamed_56
Caption: (S3 Table. Shared DE RNA transcripts; S6 Dataset. Shared up-regulated DE RNA transcripts; and **S7 Dataset**)  Shared down-regulated DE RNA transcripts.(XLSX)  Click here for additional data file

Genes (38): IFT52, HEBP1, NASP, LILRA4, RSAD2, RILP, OAS3, PNPT1, OAS1, PPDPF, AP1M2, CCDC85B, ISG15, LIMK1, DIMT1, IFITM3, GBP6, APOL3, NUP54, APOBEC3D, GBP5, OAS2, IFI6, IFI44, FRMD3, APEX2, OSM, COA6, LY6E, ATF3, EPSTI1, ETV7, CMPK2, RTP4, IFI44L, H2BC11, BATF2, SERPING1
Column: pone.0118528.s007.xlsx-shared_HD30-HD31_B_cell_AE_d0-1-Unnamed_61
Caption: (S3 Table. Shared DE RNA transcripts; S6 Dataset. Shared up-regulated DE RNA transcripts; and **S7 Dataset**)  Shared down-regulated DE RNA transcripts.(XLSX)  Click here for additional data file

Genes (39): APEX2, FRMD3, AP1M2, APOBEC3D, LIMK1, CCDC85B, OAS3, H2BC11, IFI44, GBP5, OAS2, SRXN1, OSM, RTP4, ISG15, PPDPF, HEBP1, BATF2, DIMT1, IFT52, COA6, IFI44L, EPSTI1, SERPING1, IFITM3, NASP, OAS1, LY6E, CMPK2, PNPT1, ATF3, APOL3, IFI6, RSAD2, LILRA4, GBP6, ETV7, NUP54, RILP
Column: pone.0118528.s007.xlsx-shared_HD30-HD31_B_cell_AE_d0-1-Unnamed_62
Caption: (S3 Table. Shared DE RNA transcripts; S6 Dataset. Shared up-regulated DE RNA transcripts; and **S7 Dataset**)  Shared down-regulated DE RNA transcripts.(XLSX)  Click here for additional data file

Genes (32): PSAT1, BIK, TNFRSF17, HASPIN, CHPF, SPN, FCN1, CDC20, TRIB1, HBB, HBA2, MKI67, RRM2, CENPM, PYCR1, CAV1, NT5DC2, SLAMF7, NRGN, CHEK1, FNDC3B, CCNA2, MAN1A1, S100A9, AQP3, LGALS3, SDC1, MIXL1, NCAPH, TYMS, PLAAT2, SULT1A4
Column: pone.0118528.s006.xlsx-shared_HD30-HD31_B_cell_AE_d0-1-Unnamed_22
Caption: donors for most cell types and time points (S3 Table. Shared DE RNA transcripts; **S6 Dataset**)  Shared up-regulated DE RNA transcripts.(XLSX)  Click here for additional data file

Genes (34): S100A9, NRGN, CHEK1, TRIB1, HASPIN, SDC1, SULT1A4, CCNA2, NBPF11, LGALS3, MIXL1, PLEKHG7, SPN, PYCR1, AQP3, PLAAT2, CAV1, CENPM, HBB, FNDC3B, NCAPH, TYMS, CDC20, HBA2, PSAT1, BIK, NT5DC2, FCN1, RRM2, MKI67, TNFRSF17, SLAMF7, CHPF, MAN1A1
Column: pone.0118528.s006.xlsx-shared_HD30-HD31_B_cell_AE_d0-1-Unnamed_23
Caption: donors for most cell types and time points (S3 Table. Shared DE RNA transcripts; **S6 Dataset**)  Shared up-regulated DE RNA transcripts.(XLSX)  Click here for additional data file

Genes (37): CDKN2C, RCBTB2, MYDGF, HBB, RRM2, BMP6, DCAF12, CXCR3, TGM2, NT5DC2, HBA2, SDC1, DHRS9, ZWINT, TNFRSF17, S100A9, SDF2L1, VDR, TPX2, PIF1, XBP1, TXNDC5, FOS, GOLGA8O, CAV1, NRGN, AICDA, SCAMP5, CHPF, ADHFE1, RFLNB, NUCB2, BHLHA15, AQP3, FNDC3B, POU4F1, SLAMF7
Column: pone.0118528.s006.xlsx-shared_HD30-HD31_B_cell_AE_d0-1-Unnamed_25
Caption: donors for most cell types and time points (S3 Table. Shared DE RNA transcripts; **S6 Dataset**)  Shared up-regulated DE RNA transcripts.(XLSX)  Click here for additional data file

Genes (38): FOS, NUCB2, S100A9, AQP3, BHLHA15, CDKN2C, RCBTB2, TPX2, CHPF, DCAF12, SCAMP5, SDF2L1, TGM2, CXCR3, TXNDC5, DHRS9, RFLNB, RRM2, TNFRSF17, XBP1, FNDC3B, PIF1, NBPF15, VDR, SDC1, ZWINT, MYDGF, NBPF11, BMP6, NRGN, SLAMF7, HBA2, CAV1, HBB, ADHFE1, NT5DC2, POU4F1, AICDA
Column: pone.0118528.s006.xlsx-shared_HD30-HD31_B_cell_AE_d0-1-Unnamed_26
Caption: donors for most cell types and time points (S3 Table. Shared DE RNA transcripts; **S6 Dataset**)  Shared up-regulated DE RNA transcripts.(XLSX)  Click here for additional data file

Genes (24): KLRB1, ADAMTS10, B3GNT7, PTX3, SIGLEC6, S100A12, LPL, CLEC9A, MATK, SEPTIN3, CD2, MSLN, KIT, IDO1, BTLA, CARD11, PRKCH, DRC2, BOLA2B, SEPTIN1, ADORA1, DPP4, TLE1, GPX7
Column: pone.0118528.s006.xlsx-shared_HD30-HD31_B_cell_AE_d0-1-Unnamed_43; pone.0118528.s006.xlsx-shared_HD30-HD31_B_cell_AE_d0-1-Unnamed_44
Caption: donors for most cell types and time points (S3 Table. Shared DE RNA transcripts; **S6 Dataset**)  Shared up-regulated DE RNA transcripts.(XLSX)  Click here for additional data file

Genes (31): EGR2, GCH1, RSAD2, TFEC, PDCD1LG2, FRMD3, HLA-DMB, P2RY14, H1-4, OAS3, GBP6, EPSTI1, ATF3, SESTD1, HES4, APOL3, FANCL, HLA-DRA, OAS1, NXT2, OAS2, C12orf60, IFI44L, XAF1, PRKX, HLA-DMA, MT2A, IFI44, SGPP1, CPT1B, DDX60
Column: pone.0118528.s006.xlsx-shared_HD30-HD31_B_cell_AE_d0-1-Unnamed_55
Caption: donors for most cell types and time points (S3 Table. Shared DE RNA transcripts; **S6 Dataset**)  Shared up-regulated DE RNA transcripts.(XLSX)  Click here for additional data file

Genes (32): SESTD1, FRMD3, MT2A, FANCL, EPSTI1, GCH1, ATF3, OAS2, NXT2, HES4, EGR2, IFI44, OAS3, APOL3, HLA-DMA, CCL4L1, PDCD1LG2, PRKX, TFEC, XAF1, P2RY14, H1-4, HLA-DRA, RSAD2, IFI44L, OAS1, DDX60, SGPP1, C12orf60, GBP6, CPT1B, HLA-DMB
Column: pone.0118528.s006.xlsx-shared_HD30-HD31_B_cell_AE_d0-1-Unnamed_56
Caption: donors for most cell types and time points (S3 Table. Shared DE RNA transcripts; **S6 Dataset**)  Shared up-regulated DE RNA transcripts.(XLSX)  Click here for additional data file

Paper: PMC4338067
